Paper: PMC4281293
Source: Rummagene, which extracts columns of genes from supplementary tables. Genes are given as human symbols even where the study used another organism, and not in the table's order.

Column: NIHMS625023-supplement-1.xls-Supplemental_Table_1-Unnamed_1
Caption: A high correlation of the peptide intensities between the replicates was observed (Spearman R=0.95) (**Supplemental Figure 1**)
Genes (965): YWHAB FKBP4 GDI1 HSPA2 NID1 FBLN5 EPRS1 YBX1 ACO2 CTSE SLC4A1 TRADD PRDX2 MYO1C PAFAH1B2 LUM PFN1 NPNT H1-1 HNRNPC KRT5 CPNE9 HNRNPH3 ENO2 FKBP11 COL4A1 CPA1 GNB4 APOB GNAQ H2AC6 AGR2 DYNC1H1 C4A TAGLN2 LAMA5 PML SQOR YJEFN3 RPS3 PRDX4 ACO1 FLNC ILF2 MRI1 HMGCL VCAN CALR DAG1 ALDOC TAGLN YWHAG HEBP1 FLNB PURA EEF1D TALDO1 C4B LSM2 SERPING1 GNB3 DYNLRB2 SACM1L RPS7 OLA1 GRB7 POLR2H MTPN FLOT1 CCDC88B HNRNPF HYOU1 UBA1 YWHAE KHSRP PPP1CA PHB1 GSTP1 ARF3 ACTG1 ALDOA TPM3 A1BG UBA2 C5 REG1A CTSS CTRB1 DDX39A ICE1 MYL12B ITIH2 PPP2CB S100P SPTBN1 RPLP1 SURF4 ORM2 SRSF7 PGAM1 RPS5 TMT1A CAPN2 AGR3 ATP6V1B2 PPP2CA GNA11 TNS1 COL14A1 LDHAL6B INTS3 BSCL2 MIF CALU MRPS7 HP ARL6IP5 ALDH2 VPS26A FAU H2AC25 NARS1 H2BC18 PRSS1 GPX1 HSPG2 VWA5A NES ATP5PO GATD3 FLNA KNG1 ATP1A2 PGK1 TMPO BCAR1 ACADVL GTF2I CELA3B RAB21 AHCY H2AC1 TTR DLG4 LDHB ICAM1 MYL6 CAPZA2 BASP1 NIBAN2 HNRNPH1 SLC25A31 FASN CAT MYADM RPS8 PAX3 RBP1 RPS10 HSP90AB1 CTNNB1 LCN2 PRDX1 HPX GNA14 CTSD H2BC5 LMO7 DSTN RAD23B SNRPD1 HLA-B SPTAN1 TGFB1I1 EPB41L3 EEF1A1 AZU1 PEPD HADHA MRPL12 CSTB HNRNPL NDUFA13 FBLIM1 ETHE1 KRT1 DPYSL2 LTBP2 GPI GGT5 PAXX LGALS3BP HBD TRIO KRT9 IDH3A CPB1 GLB1 VAT1 MYH14 HNRNPK PALLD RAB7A MDH2 HARS2 VARS1 H2BC14 CNN2 MYL12A C9 HNRNPAB NIT1 H2BC15 SERPINB6 EIF5A2 HNRNPM PLOD1 PRSS2 CEACAM6 PATL1 NPEPPS FTH1 CEACAM1 NDUFS3 BKGD AKAP12 COL6A3 ANXA7 ACTA2 TAX1BP3 PCBP2 RPL19 PCBP1 TXN ZNF607 COL6A2 RPL5 HSPA5 CAPN1 WDR1 CLEC3B UBA52 CAST HNRNPU CTU2 RPS12 PREP RAB8B RPL4 SERPINH1 TXLNA PPP1CC C1QC CEACAM8 RBM4 VAPB TMED10 FUS NDUFS1 NXN PDCD6IP C1S SND1 CALD1 ESYT1 ISLR PDHB LAMP1 ELANE ACTR3C PRG2 PICALM SH3BGRL3 YWHAQ VPS35 HLA-DQA1 ACTN1 MAOB KRT2 FHIP1B BSN RAB10 TLN1 CCDC124 ETFA PPM1A LMNB1 RPL12 MXRA7 TF RPS6 PPT1 CIB2 MYH10 FGG FTL H2BC9 ASPSCR1 GC PGRMC1 EIF3F NME1 PSMB10 PEBP1 TPT1 LEMD2 SNRPN CPSF6 ALDH18A1 MYL6B COPB2 CNN3 KRT17 GMDS H2BC26 CORO1A RPS9 CAPNS1 VASP ORM1 DARS1 COL19A1 ESD MAOA ACTG2 GATM MBOAT7 HNRNPA2B1 NPM1 HSP90AA1 RRAS2 TPSD1 CTRB2 LTA4H CTSG FUBP3 TPM1 UQCRQ ANXA10 ARPC4 TKT LCP1 DPYSL3 PDXK ECH1 CFAP119 KRT6B TUBB SORBS1 ATP5F1A OLFM4 PGAM2 RNASE2 SDF2L1 MARCKSL1 PAPSS2 SRSF1 PDLIM5 CEACAM5 MDH1 RPL8 OAS3 POSTN ELN ALB BLOC1S5 RUNX1 B2M RFLNB RAP1B RAB1A MPRIP ARHGDIA COL6A1 FCGBP H2BC11 PDHA1 PA2G4 C1QBP SFPQ COPE PTGIS MTDH HSPA8 AMBP SFN RPL36 TYMP PNN LAMB3 DCN DDX5 NUCLEOLIN LAMB1 HARS1 PARP1 LAMC1 TPM2 SERPINA1 REG3A STAT1 APOA2 H2BC17 H2AJ GOLT1B FERMT3 USP14 SEC23A CMA1 SLC25A5 PDIA3 ADSS2 AP2A1 LUC7L DMBT1 ATP5MF CDH1 EIF4A3 LGALS4 ARHGAP1 CLTC RPL7A PDIA2 ACTR2 MYH11 EIF5A KRT18 EZR CAP1 EPPK1 H1-2 ARPC5 RPS11 AMY2B ARF1 PDLIM3 SORD GLUD1 RPS2 CPNE6 PRTN3 COL10A1 ARHGEF4 SAMHD1 NAPRT CAPG DPT SOD3 PSMA7 TPP1 CCT7 CTSB CD163 HSPA9 PPIB ARPC1B PRDX5 YWHAZ UBQLN4 ERO1A EEF2 ERP44 PGD ACTR3 COL1A2 APEX1 PABPC1 CAVIN1 CPNE3 HNRNPA3 MATR3 SNRPB ANXA4 HLA-A LMNB2 ACTR1A MAPK15 CBR1 PSMB9 ACTBL2 SEC13 NACA PCK2 TGM2 ENO1 AEBP1 ANXA2 DCTPP1 ESYT2 BABAM1 EPB41L2 HNRNPD NID2 PRSS3 CKAP4 GNB1 MYL9 CNPY2 SERPINB1 CFH S100A6 H2BC13 DAD1 TRAP1 GRHPR DYNLRB1 COPG1 HNRNPA0 LRRFIP1 ARID1A GFUS RPS15A EMILIN1 H2AC20 UBQLN1 ARF4 IQGAP1 CPNE2 ATP5F1B C8B SCAMP3 H1-4 PHB2 TXNDC5 APCS HSPD1 RPN1 VIM RPL23A SFRP4 SSR4 SRSF10 ANP32B MARCKS HSPA6 PTCD1 MMP9 H1-5 PRDX3 AKR1A1 ACAT1 RBM3 CNN1 ANPEP KRT10 LTBP1 CFB SLAIN2 PLIN3 SERBP1 ACBD3 ITIH1 CANX ENG ZNF513 ARPC3 LRSAM1 ABHD2 LTF ERP29 FKBP1A PDIA6 COL4A2 PSMB2 COL18A1 PSMB1 H2BC21 COL7A1 TUBB6 RBMX HLA-DRA ESR2 RPSA2 CDH17 C3 NEGR1 MFAP5 CD14 LRRC47 VCL IARS2 ST13 RTN4 PWP2 PTMS RPL38 CYB5R3 EIF4A2 RPS16 PLEC PSME1 KRT8 MYO1D H1-0 CDV3 SEC61A1 HMGA2 HSP90B1 IDH1 ACOT1 KCTD2 DACT1 H1-3 DHRS4 CSRP1 CUL4B MX1 H2AC7 RAB35 GOT2 SELENBP1 MPO DDX17 SLC25A3 CLU CPNE7 FLYWCH1 FMOD CPNE8 G3BP1 A2M PRKDC FSCN1 RAB32 TNC LAP3 RPS28 ITIH4 DEFA3 HRG ANXA1 LXN S100A9 FBLN1 ITGB1 KRT19 CPNE5 RPS25 ATP5F1D LMNA RBMXL2 NAP1L1 JPT1 H2AZ1 CDC37 ACTR3B HSPB1 RPL10 MPST BGN ILK PRKAR2A COL5A2 TARS1 DDX1 APOE ANXA3 NONO HNRNPA1 GP2 APOH SLC25A6 LAMC2 GBP2 LDHA GBP1 CTTN COL9A2 PLS3 DERA SPAG9 DPEP1 F13A1 ARF5 SPR ATP1A1 RCN3 FN1 MAT2A TPD52L2 JUP HSD17B10 EPX PDLIM2 RAB8A CRIP2 SART3 PGRMC2 CAND1 EEF1B2 ADH1B DDX3X C1R ASPN GPX3 PPY GNG12 TUFM TCP1 JCHAIN NDRG1 CMPK1 GNAI2 HNRNPCL1 IGK LGALS1 KRT6A RRBP1 AP2A2 CCT3 FBLN2 BID PRKCSH CEL MACROH2A1 CAPZA1 AIFM1 PGAM4 ATP5PD PSMA8 REPIN1 SRP72 ATP6V1E1 AKR7A2 HSPB6 SUV39H1 ACTC1 MACROH2A2 MMP2 GNB2 PARK7 XRCC5 HDLBP SDHA RPL13 PGBD5 GSTO1 RBM4B DES RADX CD74 PKM PRELP PDLIM7 SEC22B AHNAK COL1A1 GSN PTBP1 KCTD12 ELAVL1 VTN FGA CBR3 S100A8 RPS4X XRCC6 SERPINC1 CYRIB RPL14 ARPC2 CFL1 LAMA4 HLA-C ANXA6 SLC25A10 PLG DDOST RPL39 CD44 DHX9 TGFBI PPIA ADPGK NOTCH3 RBMXL3 PSMB3 RNH1 ATP6V1B1 SF3B1 ACAA2 PSMB6 PRMT2IP RPL11 RAB14 APOL2 AKR1B1 HIBADH COL3A1 FGB GANAB GAA MYOF ACOT2 HINT2 GSTK1 PGM1 RRAS CPNE4 POU5F1 ADH1A TTLL3 IDH2 RPL15 CLIC1 ILF3 H2BC3 UGDH EFHD2 PPP1R12A KRT6C ARHGDIB HP1BP3 PEA15 SCAMP2 MFAP4 CLTA VCP SUB1 ACTA1 GCG DPP3 PYGB MSN KRT7 THBS2 RPL27 EIF3B SNX2 WARS1 RBM42 FUBP1 RAP1A THY1 STOM TUBA4A PSMC6 KARS1 DDX3Y RPLP0 RPS26 PPP1CB TPSAB1 SYNCRIP AOC3 AHSG SLC25A4 RNASE3 CPNE1 HADHB RPL23 OPN3 LASP1 FBN1 SRI USO1 COL5A1 TPM4 THBS4 HDGF LAMP2 ANXA5 ACTB UBALD2 H2AC21 MRC2 LGALS3 CLINT1 EFEMP1 RACK1 VAPA LAMA3 EHD2 PPP2R1A SERPINF1 TPSB2 LUC7L2 KRT16 ALDH1A1 UQCRC1 CTNNA1 CP PSME2 H2AX IFI16 ABCA4 RPLP2 KRT13 COL12A1 CCT5 RPN2 VWA1 MICA CYBB SRSF3 AKR7L H2BC12 HNRNPUL2 SOD2 HBB RAB2A DBNL COX6B1 MUC5AC IFI30 SERPINA3 PNLIP CBFB ATP1A3 MYH9 YWHAH APOA1 COMP S100A11 OTUB1 SET CCDC6 PPM1B RPL18 CYBA RAB1B MFAP2 PABPC4 MXRA5 TWF1 SCARA3 SNRPD3 GAPDH H1-6 GDI2 ECHS1 HNRNPDL SF3B3 PPA1 ACTN4 CORO1C MAP4 RANBP1 ANXA11 SNCG MVP OGN FBP1 RPS24 PDIA4 RBMXL1 PRDX6 CSE1L APRT MTAP H2AZ2 AGA RPL27A HMGB1 HNRNPA1L2 H2BC12L THBS1 DCTN1 BZW1 CNDP2 PHGDH P4HB RPS19 CELA3A KPNB1
